Paper: PMC4226164
Source: Rummagene, which extracts columns of genes from supplementary tables. Genes are given as human symbols even where the study used another organism, and not in the table's order.

Column: fnagi-06-00311.nxml--Gene_symbol
Caption: encode inflammatory proteins associated with AD risk. These are reviewed here and in Table **1**  Genetic variants associated with AD risk and inflammatory pathwaysTREM2CR1EPHA1HLA-DRB5/DRB1INPPD5MEFC2PTK2BCD33ABCA7CLU
Genes (7): ABCA7 CD33 CLU CR1 EPHA1 PTK2B TREM2
